Source: Rummagene, which extracts columns of genes from supplementary tables. Genes are given as human symbols even where the study used another organism, and not in the table's order.

Genes (19): CYCS, NDUFA6, ACTB, CALML4, NDUFV1, SOS1, NDUFB2, COXFA4, NDUFA12, NDUFB9, NDUFV2, ATP5F1C, LPL, UQCRFS1, NDUFA1, ATP5MC1, SMARCA4, NDUFB1, RPS6KA1
Column: 41598_2021_Article_93085.nxml--KEGG_gene
Caption: of genes, to predict the sample Label, i.e., AD or not. Figure 5 shows 1**3**  Oxidative phosphorylation genes and their companions identified in machine learningATP5F1C*ATP5MC1*NDUFA1NDUFA12NDUFA4NDUFA6NDUFB1NDUFB2NDUFB9NDUFV1NDUFV2UQCRFS1ACTN2ARF5ATN1CACNA1GCFHR1CMTM4CTXN1DHRS7BEMP1EPS8L2FGF13FLJ13611*FRMPD4FUT8GCNT4HIF1AHLA-DRAIL18KLHL14LRFN2LUC7L2MICAMORN1NOL7NPFFOATPPP1R14CPPP1R7PTGFRNPTPN3SCYE1*SHOX2SOCS4SPATA20TNFAIP8TUBAL3WBSCR18*

Genes (44): NDUFB9, PTGFRN, ARF5, FUT8, NPFF, OAT, GCNT4, NDUFA1, NDUFA12, UQCRFS1, TNFAIP8, CTXN1, PPP1R14C, COXFA4, HLA-DRA, SOCS4, MICA, NDUFV1, MORN1, CFHR1, CACNA1G, NDUFA6, ATN1, LUC7L2, HIF1A, TUBAL3, LRFN2, EMP1, DHRS7B, NOL7, CMTM4, IL18, FGF13, PTPN3, EPS8L2, KLHL14, NDUFB1, ACTN2, NDUFB2, SPATA20, NDUFV2, SHOX2, PPP1R7, FRMPD4
Column: 41598_2021_Article_93085.nxml--Gene

Genes (407): PENK, SPTLC3, LRP4, TMT1B, AEBP1, FCGR2B, PEAR1, PCP4, RTN1, PDK4, TBC1D9, SLC52A3, NECAP1, CRYAB, DDIT4, ANGPTL4, PRELP, ANXA2, KLHL6, S100A10, ARHGEF9, MS4A4A, TGFBR3, SCG5, SMAD6, KCNJ3, PXN, ATP8A2, CCKBR, SLC13A4, EDN1, ADCYAP1, SIX1, TREM2, GPRASP1, EPB41L3, GYPC, SNCA, NKIRAS1, HSPA1A, RPS4Y1, NEK2, TMEFF1, OLFML2A, GBP2, RAB3B, PITHD1, SRPX2, TAFA1, TNFRSF12A, NME5, GFAP, PLK2, FOXC1, MICALL2, ITGB2, EGR1, CALB1, HLA-DRA, KIFAP3, PPM1E, HAMP, OLFM1, RGS1, QPCT, FERMT3, MAP2K1, ENC1, FAM167B, TNFRSF1A, HSPA1B, GOT1, FXYD5, ATP6V1B2, NEXMIF, TBX15, C1QTNF4, CAP2, NRN1, FREM3, SLC32A1, SLC7A7, FBXW7, GPR158, GJA1, S100A9, CRYM, SERPINA3, CXCR4, MLPH, PLA1A, PCLO, MGP, TGIF1, BAG3, C3, NFE2, APOLD1, TAC1, PRPH2, NRXN3, C1QA, HPRT1, CD74, SRGN, KCNA4, TPD52L1, NETO2, SCG3, IL6, TMEM176A, DUSP4, NEGR1, SLC2A5, PTGDS, PAK3, ACKR1, SLC1A3, SYN2, DCLK1, NXPH1, S100A11, SST, ACSL5, FRRS1L, MICA, SLC4A11, SH3GL2, GDF15, LILRB3, CXCL1, OGN, JPT1, C1S, AQP4, LDB2, FAM89A, ARPP21, PRDM6, RAB13, H1-2, NREP, ALOX5AP, RGS7BP, PVALB, CRH, ATP6V1A, IL10RA, CFB, GAS1, CNN2, CIRBP, TMSB4Y, ENSA, BCL3, C4B, LAPTM5, GADD45B, CFI, PLTP, NWD2, BDNF, FAM234B, CSTA, PYGL, OR7A5, PPEF1, CHRM3, VIM, EGR2, MYOF, CARTPT, PF4, DUSP1, FRMPD4, TAC3, LIMK2, CAMK4, B3GALT2, IP6K3, IFITM2, IL1R2, F13A1, OLAH, YWHAH, MT1H, GLRB, CHN1, PCDH19, NELL2, CDA, HILPDA, SYT1, LRRC32, ADH1A, NRSN1, HSPB3, FGF12, CBLN2, MAP1B, IFI30, EMX2, GAD1, UBE2T, PCMT1, SNAP91, GUCY1B1, BEX1, CES1, GAD2, HVCN1, STYK1, SLC6A20, IGF2, PCP4L1, SERPINH1, SLC16A9, CMAS, ATP1B1, SERPINI1, NELL1, IL1R1, C10orf105, CYBRD1, FAM3C, EIF4A2, HLA-DMB, NSG1, PLAAT4, HTR5A, CHI3L1, DSP, FYB1, SLC60A1, PLAC8, OLFM3, CPZ, HCLS1, VSIG4, ADH1B, SV2B, MARCO, FCGR2A, EVA1B, CEBPD, RIT2, RIMBP2, EMP3, TNFRSF10D, EGR4, SLN, FCGBP, CFHR1, ATRNL1, SERPIND1, NUPR1, RGS4, BEX2, TYROBP, EPHA2, MT1G, SCG2, ATOH8, RELL1, GJA4, RBP4, PCDH8, TASP1, TUBB2A, DYNC1I1, SERPINA5, ADTRP, GPR183, ACTN2, NBEA, CKMT1B, ERICH3, PRPS2, MARK1, ACOT7, PFN2, GEM, KCNK1, IL17RB, PNOC, HSD11B2, TNFRSF10B, HSPB1, C7, FAM107A, GNG2, SNAP25, BEX5, ARL4C, FBLN7, LTF, PLA2G2A, CD44, CA4, SLC22A2, STAT4, ATL1, S100A4, GRIA2, CBLN4, ZBTB18, CHGB, TUBB6, DLEC1, ZFP36L1, CA10, S100A8, AOX1, ARPP19, FZD7, FGFRL1, RBFOX1, DDN, PAK1, FCER1A, ITGA5, MSX1, TCIRG1, LILRB5, MID1IP1, TNFRSF11B, TIMP1, CEMIP, C1QL3, NLK, CD14, GPSM3, CRHBP, ANGPT2, KRT5, UCHL1, NMS, KANK2, SCN8A, ADM, GABRA1, ROBO2, MYOT, CD200, ROM1, MRC1, A4GALT, SLC14A1, NMU, ADORA3, EMP1, LAT2, STMN2, EPCIP, COL1A2, MOAP1, IFITM1, IL18R1, CDH8, RNASE2, ACTR3B, LAMP5, GABRG2, HMGCS1, TAFA2, CLIC1, TXNIP, COL6A3, DLEU7, CAPS, NRIP3, VCAM1, MIA, CPVL, FGF14, IL18, SCIN, CCL2, GDAP1, SLA, SPP1, CIDEA, RAB20, GNG3, HCK, SYTL4, BCL6, FMOD, LYZ, LCP1, RAN, VIP, SECTM1, ZIC1, ARHGAP20, CNKSR2, ITPKB, NEFL, DDX3Y, TMPRSS5, HAPLN1, CLEC2B, DEFB1, LTBR, TNFRSF1B, C1R, EGR3
Column: 41598_2021_93085_MOESM11_ESM.xlsx-工作表1-Unnamed_0
Caption: 1.5, or 2, the numbers of DEGs of the model dataset GSE33000 are 418, **10**  Supplementary Information 11

Genes (306): HTR2C, PCDH8, ARMCX4, NPY5R, GRIK1, IL17RB, CHCHD6, FBLN7, PCP4, KIFAP3, EPHA2, SRGN, LRRC73, CALB1, SNAP25, OLFM3, SQOR, NREP, CA10, C1QTNF4, KRT5, ARHGAP45, ACTN2, TAFA1, CLEC2B, TGIF1, PRPS2, RAB3B, NXPH1, BDNF, EMX2, RGS7BP, NPTN, SCG3, HAPLN1, CAMK4, ARL4C, RAB20, C4B, GEM, SLC39A10, COXFA4, ARPP21, NEK2, GRIN3A, RPS4Y1, ALDH1L1, MAP3K8, CEP15, HTR5A, DUSP2, NRXN3, HSPB3, ANGPT2, CA4, FGFRL1, ATP6V1G2, DDIT4, ATP2B1, DCAF6, HCLS1, SV2B, ERBIN, GRIA1, EGR3, RTN1, UBASH3B, FBXW7, CDA, APOLD1, NKIRAS1, FREM3, FAM89A, DLEU7, STYK1, PPEF1, TNFRSF1B, OXCT1, TAGLN3, NEGR1, NRN1, COPS4, ATP2B2, SLC16A9, PLA1A, TAC3, ARPP19, CRYM, SCG2, HMGCS1, CARD6, MARK1, ELOVL7, SLC60A1, MAPKAPK2, UBE2T, PYGL, CASP7, CCKBR, WSB2, BEX2, CD302, PCMT1, GJA4, HIF3A, GDAP1, ATP5IF1, VSIG4, PNOC, HOPX, IFITM1, UCHL1, CRH, SCN8A, DCLK1, TMSB4Y, VIP, BHLHE23, BCL6, TSPAN5, PFN2, FGF12, TNFRSF10D, DUSP4, LRP4, SERPINI1, TMEM132D, EGR1, FAM161B, ATRNL1, BEX1, FHL2, CLIC1, PAK3, PXDC1, ATP6V1B2, ACTR3B, NRSN1, ROBO2, KCNA4, MARCHF4, SH3TC1, BEX5, TAC1, ITGB4, KCTD8, GUCY1B1, SYT1, ARHGAP20, ROM1, CRHBP, NECAP1, DDN, SST, MICA, SYN2, C1QA, PCDH19, ABCA1, TMT1A, TASP1, GABBR2, RIT2, SYTL4, STMN1, IL13RA1, PXN, EMP1, ITPKB, ACSL5, CIDEA, TPBG, GABRG2, TRAF3IP2, FAM3C, CHML, PTPN5, NIPSNAP1, GNG3, HIVEP2, ADORA3, ADTRP, TBC1D9, NRIP3, CBLN4, ATOH8, PAK1, NLK, FAM234B, CFHR1, RIMBP2, RASGRP1, ATP6AP2, TNFRSF10B, KCNK1, DSE, CMAS, CNKSR2, RELL1, HSD11B2, TOX3, IFITM2, EVA1B, TMEFF1, ATL1, TGFBR3, PHF14, ACOT7, CFI, PCP4L1, FAM107A, YWHAH, GOT1, NPC2, GNG2, TMEM65, SLC52A3, RASL10A, HPRT1, EGR2, NOL4, ANXA5, NMS, GIMAP5, YWHAB, SLC32A1, NETO2, R3HDM1, HVCN1, RNF150, TNFRSF1A, CDH8, MOAP1, OLFM1, GPRASP1, IGDCC4, GAD1, SLN, TPD52L1, PTPN3, TUBB6, STUM, ANXA3, CEBPD, TMEM176A, GPR158, GABRA1, CAP2, ADH1B, PCSK1, RGS4, GAD2, IMPG1, BEND5, RBP4, POLR3K, LRRC32, SNCA, EMP3, RAB13, CD200, NME5, NMU, CLDN5, FRMPD4, KCNIP4, TXNIP, CHGB, PCLO, NUPR1, SCG5, ADCYAP1, TOMM70, TUSC3, GNA13, KLHL14, MLIP, B3GALT2, TM6SF1, SLC14A1, NBEA, NEFL, LDB2, ADD2, NSG1, LMO4, CSRP1, CEP41, PCDH11Y, ATP8A2, LIMK2, A4GALT, ZFP36L1, GNB5, LCP1, GFAP, RGCC, MSN, TUBB2A, RNFT2, NELL1, DYNC1I1, KCNJ3, JPT1, NWD2, TNIP2
Column: 41598_2021_93085_MOESM8_ESM.xlsx-Genes-ID
Caption: adopted two independent strategies, as illustrated in Fig. 3. In one way, the uppermost 15**7**  Supplementary Information 8

Genes (303): PXN, CBLN4, SLN, TMEM65, SERPINI1, CEP41, R3HDM1, TNFRSF1A, KCNJ3, CDH8, OLFM1, CCKBR, CFHR1, SLC52A3, FAM161B, CAP2, SCG2, SLC39A10, CRYM, CEBPD, ATP6V1G2, LRRC73, YWHAB, SLC32A1, IFITM1, KCNA4, HAPLN1, NRSN1, IL13RA1, MAPKAPK2, TMEM176A, CFI, SYN2, RTN1, IMPG1, ACSL5, NIPSNAP1, GABBR2, RGCC, TOMM70, SNAP25, HVCN1, ROBO2, NREP, CNKSR2, SNCA, ACTR3B, TAC1, EGR3, GABRG2, RIT2, FREM3, RIMBP2, FGF12, ATP6V1B2, BEX2, EMP3, TASP1, KLHL14, EGR2, LMO4, MSN, NWD2, SYTL4, TUBB2A, PXDC1, PNOC, NKIRAS1, YWHAH, SV2B, OXCT1, SLC60A1, ANGPT2, NEGR1, CD200, HIVEP2, TNFRSF1B, ARPP19, ARHGAP45, KIFAP3, GIMAP5, ACOT7, ANXA3, GRIK1, NECAP1, TGFBR3, C4B, FGFRL1, GABRA1, TBC1D9, IFITM2, CALB1, DUSP2, DCAF6, NRN1, RNFT2, PCP4L1, CAMK4, PFN2, FBXW7, KRT5, SLC14A1, BEX5, ATP8A2, HSD11B2, WSB2, PTPN5, CIDEA, NEFL, CHGB, PCDH8, ABCA1, EGR1, MARCHF4, IGDCC4, PCMT1, PCLO, APOLD1, MAP3K8, BEND5, NEK2, ATP2B1, CSRP1, NRXN3, GUCY1B1, GRIN3A, TOX3, HSPB3, C1QA, NMS, CRHBP, TGIF1, FAM3C, TAGLN3, CEP15, TMEFF1, ADTRP, TSPAN5, PRPS2, LRRC32, ACTN2, KCNIP4, ADD2, FHL2, CARD6, NXPH1, RGS7BP, EPHA2, KCNK1, RAB3B, FBLN7, NBEA, ATL1, ATRNL1, IL17RB, RNF150, ITGB4, PCDH19, GNA13, HTR2C, TMT1A, GNB5, ARMCX4, PYGL, CA10, MARK1, ALDH1L1, ADCYAP1, ROM1, CLIC1, DDN, HTR5A, GPR158, SCN8A, DCLK1, TPBG, STYK1, TNFRSF10B, CMAS, ARHGAP20, NPTN, GDAP1, CLEC2B, UBE2T, ZFP36L1, TRAF3IP2, HCLS1, SLC16A9, COPS4, GAD2, ATP2B2, BHLHE23, RASL10A, TNIP2, GPRASP1, BEX1, LCP1, NPC2, NOL4, GEM, PCP4, FAM234B, TXNIP, COXFA4, CASP7, DDIT4, ANXA5, LDB2, ERBIN, CD302, PTPN3, FRMPD4, KCTD8, UCHL1, TUSC3, JPT1, ARL4C, ATP6AP2, NETO2, VIP, MLIP, VSIG4, ADH1B, SCG5, NMU, DUSP4, MOAP1, ATP5IF1, RAB13, BCL6, SYT1, STMN1, UBASH3B, TAFA1, GOT1, CDA, LRP4, HPRT1, RELL1, SRGN, TUBB6, RAB20, EMP1, ARPP21, PHF14, SH3TC1, GFAP, BDNF, FAM107A, SQOR, PAK1, EMX2, SST, NME5, CHML, NPY5R, CRH, NRIP3, NSG1, RASGRP1, FAM89A, A4GALT, NELL1, B3GALT2, PPEF1, RGS4, GRIA1, CLDN5, TAC3, ELOVL7, OLFM3, SCG3, EVA1B, ITPKB, C1QTNF4, DLEU7, RBP4, GAD1, ADORA3, HMGCS1, TPD52L1, TM6SF1, MICA, STUM, LIMK2, NUPR1, HIF3A, HOPX, GNG2, PAK3, NLK, CHCHD6, GNG3, TNFRSF10D, ATOH8, DYNC1I1, PCSK1, PLA1A, CA4, TMEM132D, DSE, POLR3K, GJA4
Column: 41598_2021_93085_MOESM8_ESM.xlsx-StringMapping-queryItem
Caption: adopted two independent strategies, as illustrated in Fig. 3. In one way, the uppermost 15**7**  Supplementary Information 8

Genes (307): KCNK1, HPRT1, RASL10A, NPY5R, SCN8A, SLN, TPBG, RIIAD1, PCMT1, RNF150, TMEM132D, TMEFF1, TMT1A, ERBIN, ARHGAP45, TGFBR3, TMEM176A, BEX5, IFITM2, NPC2, ACSL5, ITGB4, MICA, SCG3, PHF14, NOL4, STYK1, HMGCS1, ATP6AP2, ACTR3B, TXNIP, FBXW7, GNB5, EMX2, NME5, NMS, NMU, CSRP1, RIMBP2, CHGB, FAM3C, FGF12, TNIP2, ALDH1L1, CHCHD6, DUSP4, DSE, TUSC3, NEFL, MARCHF4, CEBPD, PYGL, RASGRP1, ARHGAP20, HAPLN1, ACOT7, CRYM, GRIN3A, LDB2, TM6SF1, CD302, SYT1, ATP5IF1, PCP4L1, CFHR1, EGR3, ATRNL1, EVA1B, STUM, CLEC2B, CCKBR, ATP8A2, GABBR2, GUCY1B1, ANGPT2, CRH, BCL6, NEK2, CA4, TSPAN5, TASP1, ATOH8, OLFM1, BEX1, PCDH19, IL13RA1, NUPR1, NKIRAS1, FAM234B, SLC32A1, R3HDM1, SRGN, SLC60A1, SLC14A1, ARPP19, ADH1B, GJA4, POLR3K, PXN, SH3TC1, GAD1, LRP4, GNG3, FRMPD4, DYNC1I1, CFI, GABRG2, KLHL14, TAGLN3, TUBB2A, RIT2, FREM3, ITPKB, WSB2, SNCA, ADORA3, NWD2, NPTN, EGR2, NECAP1, HIF3A, HCLS1, BEND5, CAP2, CEP41, RELL1, UBE2T, CLDN5, SCG2, GPRASP1, SNAP25, MLIP, LRRC32, ELOVL7, SCG5, ATP6V1B2, A4GALT, PCP4, FAM161B, CMAS, IFITM1, ATP6V1G2, CLIC1, PLA1A, BEX2, FAM107A, KRT5, C1QTNF4, JPT1, RAB13, PCSK1, MARK1, NRIP3, FAM89A, TGIF1, OXCT1, LMO4, CDH8, CAMK4, DLEU7, EMP3, MSN, TNFRSF10D, LCP1, NRN1, RGCC, HSD11B2, ADD2, GDAP1, PXDC1, PAK3, GNA13, YWHAH, SLC16A9, GAD2, RAB3B, IMPG1, ARMCX4, LRRC73, NIPSNAP1, VSIG4, NELL1, STMN1, UCHL1, TOX3, ROBO2, GRIA1, RAB20, OLFM3, TNFRSF1A, HSPB3, CBLN4, DCAF6, RGS7BP, FBLN7, CALB1, C4B, CASP7, PPEF1, NREP, DDN, ANXA3, MOAP1, PCDH8, SLC39A10, IL17RB, ADCYAP1, YWHAB, RTN1, GOT1, CRHBP, SERPINI1, PFN2, KCNJ3, RBP4, TNFRSF10B, B3GALT2, HTR2C, TUBB6, KIFAP3, PTPN5, LIMK2, EPHA2, CA10, CIDEA, PTPN3, ABCA1, BDNF, NRXN3, SYTL4, TPD52L1, CHML, GFAP, MAP3K8, EMP1, ARL4C, FGFRL1, ZFP36L1, SLC52A3, HOPX, NRSN1, PRPS2, HIVEP2, COXFA4, APOLD1, HNRNPU, EGR1, ATP2B1, GEM, NEGR1, GRIK1, SQOR, GABRA1, TMEM65, UBASH3B, NETO2, VIP, CDA, HTR5A, CEP15, RGS4, TRAF3IP2, DCLK1, SYN2, KCNIP4, SV2B, DUSP2, GNG2, GPR158, NBEA, IGDCC4, C1QA, TTC38, ACTN2, TOMM70, TAC1, ATP2B2, TAC3, CARD6, HVCN1, RNFT2, PCLO, NLK, COPS4, NXPH1, MAPKAPK2, ROM1, PAK1, CD200, ADTRP, ATL1, ANXA5, TAFA1, DDIT4, ARPP21, CNKSR2, CCDC184, NSG1, GIMAP5, TBC1D9, PNOC, KCTD8, FHL2, BHLHE23, TNFRSF1B, SST, KCNA4
Column: 41598_2021_93085_MOESM8_ESM.xlsx-StringMapping-preferredName
Caption: adopted two independent strategies, as illustrated in Fig. 3. In one way, the uppermost 15**7**  Supplementary Information 8

Genes (310): RELL1, JPT1, FCGBP, TMPRSS5, TNFRSF1B, NMU, PCMT1, TAC1, SLC16A9, PRELP, EIF4A2, MSX1, CFHR1, TBC1D9, FGF12, PAK1, GPR158, SCG2, PTGDS, CES1, BDNF, AEBP1, TUBB2A, ANGPT2, CCL2, EPHA2, CALB1, PRPH2, NELL1, CAMK4, H1-2, DDX3Y, STMN2, CLIC1, ADM, SCG3, TGIF1, GLRB, EGR1, CARTPT, LYZ, TXNIP, CA10, RAN, FAM107A, CPVL, BAG3, LCP1, OLFM3, DYNC1I1, S100A9, ADTRP, GDAP1, NETO2, SRPX2, LTF, EGR2, DLEC1, TNFRSF10D, CIDEA, EPB41L3, VIP, HILPDA, GPRASP1, ROBO2, RAB20, C1S, MLPH, TYROBP, SYN2, FMOD, CHRM3, SNCA, PRDM6, SV2B, ADH1B, S100A8, DCLK1, HVCN1, HSPB1, SERPINA5, CDH8, ARPP19, MT1G, GNG3, SLC4A11, IFI30, MAP1B, NEXMIF, FOXC1, FAM89A, RNASE2, PCP4, SRGN, SLC32A1, CAP2, GUCY1B1, OGN, STYK1, IL6, ARHGAP20, GABRA1, CBLN4, KRT5, CCKBR, RTN1, SPP1, LTBR, CD44, CEBPD, FREM3, HSD11B2, UBE2T, FBXW7, GEM, DSP, ERICH3, A4GALT, TNFRSF11B, SLC13A4, LAPTM5, GJA4, BCL6, GAD2, DUSP4, KIFAP3, CRHBP, TAFA1, RAB3B, KANK2, SYT1, TMSB4Y, B3GALT2, IL18R1, CFI, CD14, DDIT4, BEX1, PF4, FGFRL1, DEFB1, SLC14A1, CKMT1B, PPM1E, TNFRSF1A, EGR3, MID1IP1, C1QA, IFITM2, RIT2, NEK2, CHN1, LAMP5, GPSM3, MGP, RBFOX1, NFE2, PYGL, PLA2G2A, CHGB, CNN2, IL1R2, TMEFF1, RGS1, MRC1, KCNJ3, C7, MOAP1, PCDH8, EMP3, NEGR1, SST, ACTR3B, CRYM, HSPA1A, VSIG4, CDA, RGS7BP, LILRB3, GOT1, FCGR2A, ARL4C, ATOH8, ZIC1, APOLD1, ATP6V1A, ZFP36L1, C1QL3, NEFL, NWD2, RPS4Y1, SLC60A1, IGF2, CNKSR2, CHI3L1, TIMP1, TAC3, NSG1, SPTLC3, TUBB6, ADCYAP1, RBP4, S100A4, KCNA4, PAK3, CRH, C4B, SNAP91, NMS, VIM, CLEC2B, ANXA2, YWHAH, TBX15, ADH1A, ATRNL1, GJA1, ATP8A2, GNG2, MYOT, SH3GL2, IL18, CIRBP, NRSN1, HAPLN1, SERPINA3, HPRT1, DDN, FRMPD4, FBLN7, CXCL1, SCG5, S100A10, HSPB3, F13A1, MARK1, SIX1, ANGPTL4, HTR5A, PLA1A, PVALB, SLN, SNAP25, ENSA, LAT2, EMP1, PITHD1, CD200, ACTN2, EVA1B, GFAP, NUPR1, ATP6V1B2, OLFML2A, NRXN3, OLFM1, HCK, SLC6A20, NXPH1, PPEF1, DLEU7, ALOX5AP, BEX5, NRN1, MAP2K1, HMGCS1, SERPINI1, KCNK1, TPD52L1, SCIN, GADD45B, MT1H, C3, LDB2, IFITM1, LRRC32, C1R, TMEM176A, ENC1, S100A11, PCP4L1, GBP2, ITGB2, VCAM1, MS4A4A, SLC52A3, FAM234B, GPR183, EPCIP, MIA, CPZ, FAM3C, NELL2, PLK2, TNFRSF10B, ITPKB, RGS4, SECTM1, RAB13, NLK, GYPC, UCHL1, HLA-DRA, ATL1, ITGA5, CFB, STAT4, SLC22A2, GABRG2, NKIRAS1
Column: 41598_2021_93085_MOESM7_ESM.xlsx-Genes-Gene_symbol
Caption: the bottommost 157 genes of fold change were selected (Genes sheet of Supplementary File **6**)  Supplementary Information 7

Genes (302): NEK2, BASP1, RHOQ, UNG, OAT, ZC3H12C, MN1, AKAP13, GABBR1, TCEAL4, CTNNA1, BEX4, ATOH8, KIT, CFAP126, ARF1, ANXA2, FOXC1, NREP, EGR2, NDUFA12, SIM2, NUPR1, DGKG, ACOT7, STRIP2, CIDEC, TXNDC5, UQCRFS1, HIF3A, EMP1, SERPINA3, PCSK1, ARID5A, CFHR1, RNASE6, TBC1D1, PRSS2, CHD1, CDC123, CCND1, SCG5, TRIM67, DNAJC6, SRGN, HTR7, RAB40B, BEX1, HVCN1, CYCS, DBI, MAPKAPK2, PTGFRN, C4B, EPHA2, CLIC1, PARP16, DHRS3, AIG1, CA4, CDKN2D, ATP5IF1, GNRH1, TMEM151B, PHLDA2, AANAT, MITF, RNF112, VIP, TAC1, CBLN4, ATXN3, HOMER2, LRRC1, NOVA1, SOS1, HIPK3, CRHBP, SCG3, NHERF1, SYT1, ZNF558, VRK1, CCDC106, NDUFV1, SNED1, BHLHE23, STXBP4, PLIN2, SLC25A3, IL18, PRELP, FBLN5, NDUFB1, TENM2, PGAM5, TUBG2, ATP5F1C, GFAP, NDUFA6, PIK3CG, DOK1, SLC6A12, RREB1, ACTB, ZNG1A, BEX3, ABI2, SIRT5, MYB, TUSC2, MAGI1, TMEM38A, MAP3K3, CPVL, ITPKB, PGRMC1, ALOX5, ANXA3, BOC, PRDM2, TXN, PDYN, HOPX, FBLN7, ILK, ACAD9, PPP1R7, OLFM3, HTR2A, NEFM, TBC1D2B, SLN, ROM1, EMP3, CHDH, NQO1, ANGPT1, LHX6, RAB3C, PLAGL1, FBXO9, SOBP, CALML4, WEE1, PPP4R4, PNRC1, CIRBP, TASP1, BDNF, DUSP6, KCNK3, FBXL16, NDUFB9, TMT1B, TNNI2, SPTAN1, PIAS1, HLA-DRA, AIMP2, ICA1, EPS8L2, PPP1R11, CFC1, TNFRSF12A, MICA, GALNT11, SCG2, UCHL1, PPEF1, TOX3, NMU, CASZ1, VLDLR, ECHDC3, PTPN5, SLC4A11, SMARCA4, ADD2, SPEF1, STAT5B, RNASET2, ARAF, SPRN, STEAP3, CRH, BMP7, C20orf141, SLC31A2, C11orf24, HSD17B1, MEST, ROBO2, CHGB, ELL3, BTG1, RPL39, FREM3, NDUFV2, PLPP1, NRXN3, AKR1C3, FURIN, TNFRSF10B, MMEL1, MPPED2, ATP5MC1, VSIG4, TMEM120A, NEBL, SCOC, TGFBR3, NGFR, YAP1, COXFA4, IFI30, GAD2, CCL2, MAOB, DUSP2, FBXO2, NUP42, CYTL1, BCL6, BEX2, NDUFB2, SARAF, HAP1, WSB2, KCNIP1, DUSP4, AIMP1, TPM4, NFKBIE, CCT6B, CAMK4, EPCIP, RELL1, LPL, SSTR1, HSPB1, KLF10, SYNDIG1, SERTAD1, CDK2, FERMT3, HAPLN3, CYP39A1, GPR34, SHOX2, SLC43A3, NXPH1, PNOC, GPSM3, CAP2, RNF157, C4BPB, TIMP1, PENK, SPON2, SHMT1, STK3, TNFRSF1B, RAF1, MRPS5, GOLPH3L, STUM, TIMM8B, TNIP2, NDRG3, RIMBP2, VWF, CA10, CD8A, HSD11B2, ADCYAP1, OPRK1, CNTN6, FXYD5, AFF1, ZBTB16, SQOR, HMGN2, RGS4, SLC22A5, SLC32A1, TRPC3, ATXN3L, SLC16A2, PARD3, PNMT, TPD52L1, S100A6, ETF1, GEM, KLHL6, HTR2C, RPS6KA1, LY86, ERBIN, GRP, NDUFA1
Column: 41598_2021_93085_MOESM7_ESM.xlsx-String-db_Mapping-queryItem; 41598_2021_93085_MOESM6_ESM.xlsx-Genes-Gene_Symbol
Caption: the bottommost 157 genes of fold change were selected (Genes sheet of Supplementary File **6**)  Supplementary Information 7

Paper: PMC8249453 (part 1 of 2)
